Paper: PMC6597068
Source: Rummagene, which extracts columns of genes from supplementary tables. Genes are given as human symbols even where the study used another organism, and not in the table's order.

Column: pone.0218252.s009.xlsx-Sheet1-Symbol
Caption: with FDR set at q < 0.20 (S3 Fig). The differentially expressed human mRNAs (**S6 Table**)  Most differential human mRNAs in saliva, and their functions.(XLSX)  Click here for additional data file
Genes (9): PENK TRAPPC9 EEF2 CRAMP1 ABHD2 COLGALT1 COL1A1 KIF21B EGFLAM
